Paper: PMC9768885
Source: Rummagene, which extracts columns of genes from supplementary tables. Genes are given as human symbols even where the study used another organism, and not in the table's order.

Column: 40824_2022_334_MOESM1_ESM.docx-0-Gene
Caption: SYBR Green PCR Master Mix (Applied Biosystems, Thermo Scientific Inc, USA) with primers (Table S**1**)  Additional file 1: Fig. S1. TEM image of mMH. Scale bar: 100 nm. Fig. S2. Size distribution of mMH. Fig. S3. ATR-FTIR spectra of MH, DL-Lactide, and mMH. Fig. S4. TGA thermograms of MH and mMH. Fig. S5. Neutralizing effect of MH and mMH. Fig. S6. Dispersion stability of coating solution with unmodified MH and mMH. Fig. S7. SEM images and EDS mapping of C, O, and Mg elements of the BVS, and BVS/EVL. Scale bar: 5 μm. Fig. S8. XRD patterns of the PLLA, MH, BVS, BVS/EVL, and BVS/EVL/mMH. Fig. S9. Mechanical properties of the BVS, BVS/EVL, and BVS/EVL/mMH. (A) tensile strength, (B) elongation, and (C) Young’s modulus. Table S1. In vitro qRT-PCR primer sequences
Genes (8): BAX PECAM1 STAT3 TRPM7 RPS6KB1 MRS2 BAK1 VEGFA
